Paper: PMC12767296
Gene lists read by software from the paper's tables and supplementary files (Rummagene). Names were converted to human gene symbols, whatever the organism studied; row order is not kept.

Column: media-2.xlsx-Table_S4_Ape_genes_on_gorilla-Table_S4_Ape_genes_on_gorilla_short_arms
Genes (22): IGSF3 DOK7 CDK2AP2 LETM1 TBC1D3 CES3 ABCD1 FGFR3 CES4A ABHD17A TPM4 TPTE C1QTNF3 BAGE CCT8 SAFB2 FRG1 RGS12 LRPAP1 TEX14 HGFAC ZCCHC2

Column: media-2.xlsx-Table_S5_Gorilla_amplified_gen-Table_S5_Gorilla_amplified_gene_CDS
Genes (8): FGFR3 ABHD17A CES4A C1QTNF3 LRPAP1 FRG1 TPTE SAFB2

Column: media-2.xlsx-Table_S7_Positive_selection_te-Table_S7_Positive_selection_testing
Genes (11): TPTE LETM1 C1QTNF3 SAFB2 LRPAP1 FGFR3 HGFAC IGSF3 ABHD17A CES4A FRG1
